Paper: PMC11563670
Gene lists read by software from the paper's tables and supplementary files (Rummagene). Names were converted to human gene symbols, whatever the organism studied; row order is not kept.

Column: jci-134-181314-s146.pdf-22-Unnamed_0
Genes (6): NFATC1, LATS2, GSK3B, SIRT1, SMAD7, NKD1
